Source: Rummagene, which extracts columns of genes from supplementary tables. Genes are given as human symbols even where the study used another organism, and not in the table's order.

Genes (205): PDE4D CYB5R4 CALD1 ARHGAP15 CNTN1 EFL1 LRMDA R3HDM2 CXCL2 CCDC3 DCBLD1 SH3BP2 RGS9 KCNU1 IL1RAPL1 VWF CARF THSD4 FGFR1 PDE3A ZNF133 DMXL1 MRC1 PHACTR1 ESR1 FHIT ZNF618 MYBPC1 PLEK CCNB3 ITGA9 LNX1 PARD3B CCDC146 ASTN2 SLC7A11 ABCG2 CEP83 DIS3L2 HCK ADA2 SH3KBP1 MTUS2 FYB1 BABAM2 APBB2 USO1 MYO1B CBFA2T3 LRP1B USP30 NEB ZFYVE28 BUB3 KCNJ11 GALNT14 AFG3L2 OR6N2 PTPRQ CLCN5 ABTB3 AHR PIK3R1 TRANK1 ANKRD44 SPOCK1 RIMS1 FRMD4B BMPR2 SEPTIN11 PTPRO PDE1C PLCL2 PMFBP1 WDR26 CCDC150 SHROOM2 FRMPD4 ADIPOR1 CDKL5 DNAJC3 ROBO2 IQGAP2 PAGE4 CREB3L2 NTS DNAH7 PRDX1 KIF20B RPS6KA5 MAGIX KLHL3 DPP6 LRRIQ1 OSBPL10 CNIH3 SVIL GPKOW FLT3 FRYL TEX10 TMEM245 LIMK2 PTPRT HEBP1 AK8 RAB31 CCDC170 SIK2 FAM234B WDR12 CACHD1 KMT2C TUBGCP5 TMTC2 UNC5D DCUN1D4 ZNF41 KCNJ6 TMEFF1 SMURF2 SYT14 AGL MOB4 TBX19 PCED1B RAD18 GABRB3 HDAC9 LRRTM4 GRIN2B TACR1 CCDC172 MITF FAM171B GLG1 SH3GLB1 DOCK2 CASTOR2 TDP1 IL18 FER SOWAHB AGBL1 GRM7 BRCA1 PIK3C2A MYLIP UGGT2 UNC13C KLF9 GPC5 EXOC6B INPP4A SCN10A HS6ST3 TNC ALX1 C5 TMEFF2 SGK1 MFSD2A NFIA GRK5 NELL2 CD101 CPO PRKN PDZRN4 NFATC1 THSD7B CADM1 FAM204A ADAMTS17 AGPAT4 GNPTAB DECR1 SYNE2 RGS7 CRPPA ANXA4 FOXP2 RALB SPATA17 CDK5RAP2 NVL PDE8B LRRC43 FANK1 UBA1 FMN1 TLR7 AKR1D1 ADD2 DDX18 KLHL1 HCN1 CNIH4 TMEM120B TMPRSS15 ST7 APBA1 CALB1 OPRM1 SCN11A
Column: 12864_2024_10677_MOESM1_ESM.xlsx-Table_S6-Unnamed_5

Genes (16): SCN11A ADIPOR1 LRRC43 KIF20B IL1RAPL1 CRPPA PDE3A TBX19 LIMK2 HDAC9 TMEM120B PTPRQ CNTN1 P2RX7 IFT81 CEP83
Column: 12864_2024_10677_MOESM1_ESM.xlsx-Table_S8-Unnamed_4

Genes (45): RBMS1 FGF16 ESR1 PABPC5 CHM POU3F4 ZC3H12B MTMR8 TBC1D25 DACH2 CYLC1 LAS1L MSN MAGT1 CD36 ABCB7 RRAGB RPS4X ATP7A NHSL2 GPR174 ANXA4 NALF2 HDX DGKK AGBL4 PENK ZNF711 POF1B RPS6KA6 ZDHHC15 FGF12 SPIN4 ITGB6 PGK1 APOOL ATRX CYSLTR1 PHKA1 HEPH ZC4H2 IL1RAPL2 AOX1 BRWD3 PLAG1
Column: 12864_2024_10677_MOESM1_ESM.xlsx-Table_S11-Unnamed_1

Genes (43): DACH2 POF1B RPS4X FGF12 GPR174 ZDHHC15 ABCB7 LAS1L MAGT1 HDX RRAGB RPS6KA6 PENK DGKK CYLC1 AOX1 ZC4H2 PABPC5 ATP7A IL1RAPL2 ZNF711 HEPH AGBL4 TBC1D25 ATRX ITGB6 CHM CYSLTR1 NALF2 ANXA4 MSN POU3F4 BRWD3 PLAG1 SPIN4 ESR1 NHSL2 RBMS1 PGK1 ZC3H12B CD36 MTMR8 FGF16
Column: 12864_2024_10677_MOESM1_ESM.xlsx-Table_S12-Unnamed_1

Paper: PMC11301983
